Source: Rummagene, which extracts columns of genes from supplementary tables. Genes are given as human symbols even where the study used another organism, and not in the table's order.

Genes (8): BMP15 FGF10 GDF9 HAS2 MAP1LC3A PINK1 PTX3 TNFAIP6
Column: v1.xml-Table_1-Gene

Paper: PMC13509650
